Paper: PMC10746755
Source: Rummagene, which extracts columns of genes from supplementary tables. Genes are given as human symbols even where the study used another organism, and not in the table's order.

Column: 436_2023_Article_8042.nxml--Cytokines_ng_mL
Caption: had a higher median concentration of IL-5 (p = 0.014) than those without (Table **3**)  Median (range) serum cytokine concentrations according to cardiac involvement in patients with Chagas diseaseIFN-γIL-12p70IL-1βIL-2IL-4IL-6TNF-αIL-10IL-17AIL-5
Genes (6): IL10 IL17A IL2 IL4 IL5 IL6
